Paper: PMC13693193
Gene lists read by software from the paper's tables and supplementary files (Rummagene). Names were converted to human gene symbols, whatever the organism studied; row order is not kept.

Column: 12916_2026_5096_MOESM1_ESM.xlsx-Supplement_Table_10-Supplement_Table_10_Genetic_annotation_of_the_identified_SNVs_through_FUMA
Genes (78): ABCA1, ABCG1, ACACA, ACAD10, ALDH2, ALDOC, ARHGAP32, ATP11B, ATXN2, B3GAT3, BARX2, BEST1, BRAP, BSCL2, CACNA1I, CCDC86, CD164, CD5, CEP128, CPSF7, CYP27A1, DAGLA, DDB1, DHCR24, DNAJC1, ELFN1, ERP29, FADS1, FADS2, FADS3, FDFT1, FEN1, FTH1, GTF2A1, HECTD4, HMGCS1, HTRA1, INSIG1, KLHDC7B, MAD1L1, MAPKAPK5, MRM2, MT2A, MYRF, NAA25, NFIL3, NUDT1, P2RY1, PANX2, PARVB, PDK2, PGA5, PHETA1, PRKCB, PTPN11, QPCT, RAB3IL1, RAP2B, RASAL1, RPH3A, RPL6, SCD, SH2B3, SLC35A5, SMOX, SQLE, SREBF1, SREBF2, STON2, SYT7, TKFC, TMEM116, TMEM132A, TMEM258, TRAFD1, TSHR, TUBB2A, ZP1

Column: 12916_2026_5096_MOESM1_ESM.xlsx-Supplement_Table_10-Unnamed_7
Genes (79): ABCA1, ABCG1, ACACA, ACAD10, ALDH2, ALDOC, ARHGAP32, ATP11B, ATXN2, B3GAT3, BARX2, BEST1, BRAP, BSCL2, CACNA1I, CCDC86, CD164, CD5, CEP128, CPSF7, CYP27A1, DAGLA, DDB1, DHCR24, DNAJC1, ELFN1, ERP29, FADS1, FADS2, FADS3, FDFT1, FEN1, FNDC3A, FTH1, GTF2A1, HECTD4, HMGCS1, HTRA1, INSIG1, KLHDC7B, MAD1L1, MAPKAPK5, MRM2, MT2A, MYRF, NAA25, NFIL3, NUDT1, P2RY1, PANX2, PARVB, PDK2, PGA5, PHETA1, PRKCB, PTPN11, QPCT, RAB3IL1, RAP2B, RASAL1, RPH3A, RPL6, SCD, SH2B3, SLC35A5, SMOX, SQLE, SREBF1, SREBF2, STON2, SYT7, TKFC, TMEM116, TMEM132A, TMEM258, TRAFD1, TSHR, TUBB2A, ZP1

Column: 12916_2026_5096_MOESM1_ESM.xlsx-Supplement_Table_11-Unnamed_3
Genes (91): ACAD10, AGAP5, AGRN, ALDH2, ATXN2, BRAP, C2, CAMK2G, CDK2AP1, CHCHD1, COL5A1, CYP24A1, DAGLA, DPEP1, DUSP14, EHMT2, ERBB2, ERP29, FADS1, FADS2, FADS3, FEN1, FEZF2, FHIT, GRB7, GTSF1L, HECTD4, HLA-DOB, HLA-DQA1, HLA-DQB2, HLA-DRB1, HSPA1B, IER2, INSL4, INSYN2A, KMT5A, LRRC52, LRRC66, LYL1, MARCHF1, METTL15, MIEN1, MPHOSPH9, MTRFR, MUC5AC, MYBL2, MYO6, MYOF, MYOZ1, MYRF, NAA25, NACC1, NAGLU, NFIX, NIT2, NPIPB6, NPM2, NT5DC3, OR1S1, OR1S2, OR9I1, OR9Q1, OR9Q2, PFDN4, PGAP3, PHF21A, PLA2G12B, PLSCR1, PODN, POFUT4, PSMB8, PSMB9, RBM46, RILPL2, RPL6, SBNO1, SEC24C, SLC44A4, SNRNP35, STX10, SYNPO2L, TAP1, TAP2, TBC1D23, TMEM116, TMEM258, TOMM70, TRAFD1, TRMT1, TUSC3, USP54

Column: 12916_2026_5096_MOESM1_ESM.xlsx-Supplement_Table_12-Supplement_Table_12_Count_of_the_associated_IDPs_for_each_shared_genes
Genes (17): ACAD10, ALDH2, ATXN2, BRAP, DAGLA, ERP29, FADS1, FADS2, FADS3, FEN1, HECTD4, MYRF, NAA25, RPL6, TMEM116, TMEM258, TRAFD1

Column: 12916_2026_5096_MOESM1_ESM.xlsx-Supplement_Table_15-Unnamed_3
Genes (78): ABO, ADAM22, AGT, ALPP, BST1, CCL25, CCL8, CD109, CD200R1, CD274, CD300E, CD300LF, CD302, CDHR5, CFHR2, COL2A1, CPB2, CRISP2, CRYGD, CXCL1, DPEP1, DSC2, ENDOU, ENPP7, ENTPD5, FAP, FUT3, FUT8, GBP4, GC, GHR, GPR37, HBZ, HDDC2, HDGF, HNMT, HSBP1, IL16, IL17RB, ITGA2, ITPA, KAZALD1, LCP1, LILRB5, LRIG1, LRRN1, LY9, MAN2B2, MBL2, MEP1B, MIA, MMP1, MMP3, PDGFRB, PLA2G7, PM20D1, PNLIPRP2, PPCDC, PRR4, PRTG, SAMD9L, SERPINA11, SERPINA12, SFTPA2, SFTPD, SIGLEC5, SIRPA, SNCG, SPAG1, SPINK4, SPINK5, TGFBI, TNN, TOR1AIP1, TREH, VSIG10, VSTM1, VWC2

Column: 12916_2026_5096_MOESM1_ESM.xlsx-Supplement_Table_16-Unnamed_6
Genes (583): ACAA1, ACOX1, ACP5, ACTA2, ACTN4, ADA, ADAM22, ADAM23, ADAMTS13, ADCYAP1R1, AFP, AGR3, AGRN, AGRP, AHSP, AK1, AKR1B1, AKT3, ALCAM, ALDH1A1, ALDH3A1, AMIGO2, AMY2B, ANGPT1, ANGPT2, ANGPTL4, ANGPTL7, ANXA3, ANXA4, AOC1, AOC3, APLP1, APP, ARG1, ARHGAP25, ARID4B, ART3, ARTN, ATF2, ATP5IF1, B4GALT1, B4GAT1, BCAN, BCL2L11, BCR, BIN2, BLVRB, BMP4, BMP6, BOC, BST2, BTN2A1, BTN3A2, C1QTNF1, CA1, CA12, CA13, CA2, CA9, CALB1, CALCA, CARHSP1, CASP1, CCL13, CCL16, CCL19, CCL2, CCL20, CCL24, CCL26, CCL8, CCN1, CCN2, CCN4, CD109, CD177, CD200R1, CD244, CD27, CD2AP, CD300E, CD33, CD34, CD38, CD4, CD40, CD48, CD58, CD59, CD6, CD69, CD84, CDC27, CDH2, CDH3, CDH5, CDHR2, CDKN1A, CDKN2D, CDNF, CDON, CEACAM8, CEBPB, CELA3A, CEP20, CEP43, CES1, CFC1, CGA, CHAC2, CHEK2, CLEC10A, CLEC11A, CLEC1A, CLEC1B, CLEC4G, CLEC7A, CLIP2, CLSPN, CLSTN2, CNDP1, CNPY2, CNPY4, CNST, CNTN2, CNTN3, COL18A1, COL1A1, COL6A3, COMP, COMT, COX5B, CPA1, CPA2, CPB1, CPPED1, CPXM1, CRADD, CRH, CRIP2, CRISP2, CRX, CSF1, CSF3, CST3, CST5, CST6, CTF1, CTRB1, CTRC, CTSB, CTSC, CTSD, CTSF, CTSH, CTSL, CTSO, CTSS, CTSV, CXADR, CXCL1, CXCL10, CXCL11, CXCL14, CXCL6, DAG1, DAPP1, DARS1, DBNL, DCTN6, DDC, DKK1, DLK1, DLL1, DNER, DPEP1, DPP10, DPP4, DPP6, DPP7, DPT, DPY30, DRAXIN, DRG2, DSC2, DSG2, DSG3, DSG4, DTX3, DUOX2, EBAG9, ECE1, EFEMP1, EFNA1, EGFL7, EGLN1, EIF4B, EIF4G1, ENAH, ENG, ENPP7, ENTPD6, EPHX2, ERBB2, ERBB4, ERBIN, ESM1, F11R, F2R, F7, FABP2, FABP5, FABP6, FADD, FAP, FASLG, FBP1, FCER2, FCGR2A, FCN2, FCRL1, FCRL5, FCRL6, FCRLB, FETUB, FGF2, FGF21, FGFBP1, FGR, FHIT, FKBP4, FKBP7, FLI1, FLT1, FLT3, FLT3LG, FOLR2, FOLR3, FSTL3, FUCA1, FUT8, FXN, GALNT10, GALNT3, GBP4, GCG, GCNT1, GFAP, GFRA2, GFRA3, GGA1, GH2, GLB1, GLO1, GNLY, GP1BA, GPR37, GSAP, GSTP1, GUSB, GZMA, GZMH, HAGH, HBQ1, HDGF, HEXIM1, HMOX1, HMOX2, HNMT, HPCAL1, HPGDS, HS3ST3B1, HSPA1A, HSPB6, ICAM3, ICOSLG, IDUA, IFNLR1, IGFBP2, IGSF3, IGSF8, IL12RB1, IL13, IL15RA, IL17A, IL17RA, IL17RB, IL18, IL18BP, IL1B, IL1RN, IL2, IL22RA1, IL33R, IL34, IL4R, IL6R, ILKAP, IMPA1, INPP1, INPPL1, IQGAP2, ISM1, ITGA11, ITGB1, ITGB2, ITGB7, ITIH3, IVD, JAM2, JCHAIN, KAZALD1, KEL, KIR2DL3, KIT, KITLG, KLK10, KLK4, KLRD1, KRT14, KRT18, KYAT1, LAG3, LAP3, LAT2, LAYN, LBR, LCN2, LEFTY2, LEP, LEPR, LGALS1, LGALS3, LGALS8, LHPP, LIFR, LILRA5, LILRB1, LILRB5, LPL, LPO, LRIG1, LRP1, LRRC25, LTA4H, LTBP2, LY9, LY96, LYPD3, LYPD8, MAEA, MANF, MAP2K6, MAP4K5, MAPK9, MARCO, MATN3, MAVS, MCFD2, MDK, MED18, MEGF9, MEP1B, MET, METAP1, METAP1D, METAP2, MFAP3, MGLL, MIA, MME, MMP1, MMP12, MMP3, MMP7, MMP8, MNDA, MPHOSPH8, MPIG6B, MSMB, MSR1, MTPN, MYO9B, MZB1, NADK, NAMPT, NBN, NCAM1, NCAN, NCK2, NEFL, NELL1, NELL2, NFATC1, NFKBIE, NGF, NID2, NINJ1, NOMO1, NOS1, NOTCH1, NOTCH3, NPM1, NPPB, NPY, NRCAM, NRP1, NRTN, NSFL1C, NT5C3A, NTF3, NTRK2, NUB1, NXPH1, OBP2B, ODAM, OSM, OSMR, PADI2, PAG1, PAK4, PAM, PAMR1, PCDH17, PDCD5, PDGFB, PDGFC, PDGFRA, PDGFRB, PEBP1, PIGR, PKLR, PLA2G10, PLA2G7, PLAT, PLAU, PLIN1, PLIN3, PM20D1, PMVK, PNLIPRP2, PODXL, PPCDC, PPM1A, PPP1R2, PPP1R9B, PPY, PRDX3, PRDX5, PREB, PRELP, PRKRA, PROC, PROK1, PSMA1, PSME2, PTH1R, PTPN1, PTPN6, PTPRN2, PTPRS, PTX3, PXN, QDPR, QPCT, RABEPK, RARRES1, RASA1, REG1A, REG1B, REG3A, RELT, REN, RET, RGMA, RHOC, RIGI, RNASET2, ROR1, RRM2B, RSPO3, RTBDN, S100P, SAMD9L, SCG3, SCGB1A1, SCGB3A2, SCLY, SCRN1, SELP, SELPLG, SEMA3F, SEMA4C, SEMA7A, SEPTIN9, SERPINA11, SERPINB5, SERPINB6, SERPINB8, SEZ6L, SEZ6L2, SF3B4, SFTPD, SIAE, SIGLEC6, SIRPB1, SIT1, SLAMF6, SLC39A14, SLITRK6, SMPDL3A, SNAP23, SORCS2, SORD, SOST, SPARC, SPINK1, SPINK5, SPINK6, SPINT2, SPON2, STAMBP, STK4, STX16, STX4, STXBP3, SULT1A1, SUSD1, TACC3, TBC1D17, TBC1D5, TDRKH, TFF3, TGFA, TGFBI, TGFBR3, THBS2, THOP1, THPO, TIA1, TIGAR, TJAP1, TLR3, TMPRSS5, TNFAIP8, TNFRSF10A, TNFRSF10B, TNFRSF10C, TNFRSF11A, TNFRSF11B, TNFRSF13B, TNFRSF14, TNFRSF19, TNFRSF6B, TNFRSF8, TNFSF11, TNFSF12, TNFSF14, TNR, TNXB, TP53, TPP1, TPSAB1, TRIM5, TSLP, TST, TXLNA, TXNDC5, TXNRD1, USO1, UXS1, VCAM1, VSIR, VSTM1, VTA1, VTCN1, VWC2, VWF, WFDC12, WFDC2, XCL1, ZBTB16, ZBTB17

Column: 12916_2026_5096_MOESM1_ESM.xlsx-Supplement_Table_17-Unnamed_3
Genes (34): ADAM22, CCL8, CD200R1, CRISP2, CXCL1, DPEP1, DSC2, ENPP7, FAP, GBP4, GPR37, HDGF, HNMT, IL17RB, KAZALD1, LILRB5, LRIG1, LY9, MEP1B, MIA, MMP1, MMP3, PDGFRB, PLA2G7, PM20D1, PNLIPRP2, PPCDC, SAMD9L, SERPINA11, SFTPD, SPINK5, TGFBI, VSTM1, VWC2

Column: 12916_2026_5096_MOESM1_ESM.xlsx-Supplement_Table_18-Supplement_Table_18_BD_associated_proteins_identified_in_Human_Protein_Atlas
Genes (29): ADAM22, CCL8, CD200R1, CRISP2, DPEP1, DSC2, ENPP7, FAP, GBP4, GPR37, HNMT, IL17RB, KAZALD1, LILRB5, LRIG1, LY9, MEP1B, MIA, MMP3, PDGFRB, PLA2G7, PM20D1, PNLIPRP2, SERPINA11, SFTPD, SPINK5, TGFBI, VSTM1, VWC2
